Gene lists read by software from the paper's tables and supplementary files (Rummagene). Names were converted to human gene symbols, whatever the organism studied; row order is not kept.

Genes (20): VAMP3, PTPRCAP, GMFG, CLTC, DEF6, CD3D, ARHGAP45, CD52, GPSM3, GULP1, CD37, CORO1A, TRAF3IP3, SLC2A4, MAP4K1, ARF6, IFFO1, FCMR, TFRC, ARHGAP4
Column: mmc1.xlsx-Genemania-Genemania_interacted_genes
Caption: Supplementary data 1

Genes (50): RABGAP1L, ARF5, PSD4, CLTC, AMPH, DGKA, CARS1, RAB22A, FBXO24, MAPK8IP3, CTDNEP1, GPS2, ACADVL, ITGB1, VAMP3, RCCD1, RAB11A, PSD, ARF6, TFRC, AKT1, AAMP, RAB11FIP3, LRCH4, NALF1, RNF214, YBX2, PLEK, SLC2A4, NOD1, ANKRD10, GULP1, ZNF432, AGFG2, ARF1, ERBIN, RHBDD1, PLD2, NYAP2, NYAP1, ANKRD46, LAMP1, IQSEC1, ATG4A, ARFIP1, MAP4K1, SLC66A3, RAB35, PLD1, CARS2
Column: mmc1.xlsx-PPI-PPI_interacted_genes
Caption: Supplementary data 1

Genes (50): SIRPG, PSTPIP1, ARHGAP30, GFI1, NCR3, CD5, ZBP1, MS4A1, PYHIN1, RASGRP2, SLAMF6, SH2D1A, CD27, CCR7, TIGIT, SNX20, CLEC2D, CD37, WAS, CD19, ITK, ACAP1, CTLA4, SIT1, FCRL3, ZAP70, TRAF3IP3, RASAL3, NLRC3, UBASH3A, LCK, CD247, CD2, ITGAL, SASH3, IL12RB1, ARHGAP9, JAK3, CD6, PTPN7, IL16, CORO1A, MAP4K1, PARVG, CD3E, TRAF1, SP140, SLAMF1, TBC1D10C, SEPTIN1
Column: mmc1.xlsx-DEGs-Upregulated_genes
Caption: Supplementary data 1

Genes (50): CCL19, P2RY8, LTB, DOCK2, CD48, CD96, STAP1, NLRC5, P2RY10, GZMK, IL2RG, CIITA, PPP1R16B, CD79B, ADGRG5, ICOS, IKZF3, PTPRC, IL10RA, FGD2, KLHL6, PARP15, PDCD1, CXCR6, MYO1F, GPR174, CD40LG, BIN2, TMC8, FCMR, BLK, TLR10, CXCR3, HLA-DOB, IKZF1, MCOLN2, CYTH4, PLA2G2D, IL21R, RUNX3, FCRL1, SPN, CYTIP, TRAT1, CD3G, TAGAP, IRF8, CD3D, CCR5, SLA2
Column: mmc1.xlsx-DEGs-Unnamed_1
Caption: Supplementary data 1

Genes (50): SLAMF7, LAG3, SIGLEC10, APOL3, CD79A, CCR4, AOAH, CCL5, INPP5D, CD53, CD8A, IRF4, SELL, FCRLA, GPR171, KLRB1, GBP5, SPIB, LAX1, CD69, TBX21, ITGAX, HCST, PTGDS, SELPLG, XAF1, NCKAP1L, NKG7, BTK, IL7R, FASLG, TNFRSF13C, CLEC10A, NCF4, C16orf54, CSF2RB, ZNF683, CD52, GZMA, FERMT3, PLEK, EVI2B, CD22, NLRP1, PTPN22, JAML, GIMAP7, IL2RB, HLA-F, P2RY13
Column: mmc1.xlsx-DEGs-Unnamed_2
Caption: Supplementary data 1

Genes (50): FYB1, GZMH, CALHM6, HLA-DMB, HK3, FGL2, HLA-DQA1, IL4I1, CYBB, PRF1, SLAMF8, RGS1, MPEG1, ADAMDEC1, CXCL9, ABI3BP, C1QA, VPREB3, TNFAIP2, LGALS2, CST7, CXCL13, GNLY, UBD, GBP1, HLA-DRB1, DOK2, FDCSP, HLA-DRA, LILRB4, HLA-DPA1, POU2AF1, CD8B, GZMM, HLA-DOA, CTSW, TNFRSF17, AIM2, MZB1, CCL4, SAMD9L, ITGB2, HLA-DPB1, GZMB, SPI1, GBP4, CHIT1, CD84, CD7, CD74
Column: mmc1.xlsx-DEGs-Unnamed_3
Caption: Supplementary data 1

Genes (26): LYZ, CCL17, HLA-DQB1, MYO1G, ADH1B, IGLL5, C7, HLA-DQB2, IDO1, CXCL10, SFTPC, CXCL11, PIGR, HLA-DQA2, SFTPA1, PLAAT4, SFTPA2, CHRDL1, CXCL14, HLA-DRB5, JCHAIN, S100B, C1QB, SCGB1A1, MMP9, TPSAB1
Column: mmc1.xlsx-DEGs-Unnamed_4
Caption: Supplementary data 1

Paper: PMC9403504
